Paper: PMC10691970
Source: Rummagene, which extracts columns of genes from supplementary tables. Genes are given as human symbols even where the study used another organism, and not in the table's order.

Column: 41388_2023_2866_MOESM3_ESM.xlsx-Sheet1-Table_S2_In-degree_and_out-degree_of_candidate_genes_in_causal_network
Caption: this correlation network was clustered by “MCODE” algorithm and yielded ten functional clusters (Fig. **S2**)  Table S2
Genes (9): PSMD14, PSMD2, MCM7, UCHL5, MCM4, ADRM1, PSMD7, PSMC2, PSMD11

Column: 41388_2023_2866_MOESM4_ESM.xlsx-Sheet1-Table_S3_Univariate_and_multivariate_Cox_regression_analysis_of_candidate_genes_in_NSCLC
Caption: associated with poor prognosis of NSCLC patients in TCGA database (Fig. 2A and Fig. **S3**)  Table S3
Genes (6): MCM4, PSMD11, PSMD7, PSMD14, MCM7, PSMD2
